Gene lists read by software from the paper's tables and supplementary files (Rummagene). Names were converted to human gene symbols, whatever the organism studied; row order is not kept.

Genes (1075): IKBIP, ZEB2, NDUFS1, DCTD, CDC7, PSAP, OVCA2, LGALS1, ZNF512, ATG101, TNFSF9, NTHL1, TSPAN13, PSD4, ZNF629, ARL6IP5, TRIM25, CISD1, EEF1A2, CRBN, PDE4DIP, GATB, ACADM, RABL3, AGFG1, UHRF2, OGA, ABCD1, MED19, GPHN, VTI1A, PRKAR2B, SLC25A1, FAH, DPCD, EPPK1, MECR, TMEM181, ZMYM3, GNPNAT1, ACSF3, YAF2, EIF4EBP1, TARS2, AP1S1, NDUFA8, GMEB2, ZFAND5, PRMT7, HS2ST1, STING1, MT-ND1, DMAC2L, ARMC10, TANGO6, PLOD1, WDR81, SNRNP70, ARHGAP6, SYPL1, NOM1, CALML3, SPTAN1, CD59, MAP7D1, NAXE, TAOK2, RFT1, BLOC1S1, NQO1, TOMM40L, RTN4, HBQ1, ZCCHC17, RNASEH2C, AKR1C3, POP1, TMEM179B, LSM1, ARHGAP1, MARK3, ARPP19, CTSB, GHDC, HMBS, HBG2, LAGE3, FYTTD1, ITM2B, SLC38A2, DCK, SCLY, CXXC1, APOOL, MAN2B1, NCR3LG1, HACL1, BLOC1S4, ARFGAP3, RGS10, RAB4B, SGTB, ATM, FCHO2, USP42, GEMIN6, C19orf25, PTTG1IP, SLC30A6, DNAJC12, ISCA2, LMBRD1, ADSS1, GCAT, LMTK2, RNF14, MALT1, NKAP, VAMP8, C1GALT1C1, NDFIP2, PPP1R18, PLEC, CCNL1, RAB5B, BICD2, MTMR9, ASAH1, MSMO1, ERAP1, WNK4, MNAT1, AP3S2, SLC20A1, CHD2, DNPEP, REPS1, NDUFB8, GTF3C2, SLC1A4, CGGBP1, CMPK2, NEU1, ATP13A3, AGTRAP, SLC12A9, CLDND1, GGA1, TNFRSF10A, TRMT1L, PPT1, ADI1, CISD2, AMMECR1, RFESD, AGPAT5, AMBRA1, DUSP23, TMEM101, ATXN7L3B, CKMT1A, HBZ, MOB2, LSR, GMFG, PITPNA, SDHC, NDUFB4, DOK1, SRSF7, FADS1, SLC25A17, EIF4E2, TMEM192, HDGF, HPRT1, NOL10, DSG2, WDR73, NUDT3, PPP3R1, RERE, GMPPA, COTL1, PYCARD, CEP350, TAX1BP1, ACAT2, TPT1, HRC, SNCG, PARG, ASMTL, USP28, CYB5R4, UBQLN4, ATG9A, MAPK3, NADK, RELA, SH3GL3, B4GALT3, UTP23, SLC18B1, SOAT1, PEA15, TIAM2, HMGA1, MON1B, ARL15, KDM3A, CTNND1, NUDT8, NDUFA9, ELF2, STOM, RNF213, GGH, S100A1, ESPL1, PVR, EML2, EIF2AK1, SLC9A6, SOS1, C17orf75, APOB, ACSM3, MBOAT2, SSBP3, MT-ND3, PALMD, DARS2, UFM1, VANGL1, EFHD1, CTSC, TRPV2, TMBIM6, PIBF1, ADAM9, CALB1, USP32, ELP3, ECE2, MFF, MRPL58, CYB5R2, PPFIA1, PIN4, CNPY3, ACADS, RAP2B, MVK, EIF2B4, TGM2, MICA, SLAIN2, WARS2, RBBP4, HTRA2, HBE1, PHF8, MECP2, CYBRD1, COX20, BORCS5, CD55, PTGES2, UBE2L3, MED8, RAB31, PHKB, UHRF1, CORO7, GGNBP2, NHEJ1, RAPGEF6, CDC123, AHDC1, GDAP1, H1-10, LONP2, MTHFR, NDUFB7, HEMGN, ATP5MJ, PYCR3, LTA4H, NDUFB5, MFSD1, INTS5, UBE2B, XPR1, COMMD6, LIAS, FMNL1, ACAT1, MICALL1, ASNS, PCBP3, BUB1B, PREB, ATP6V0A2, MACC1, TSEN15, NHSL3, NARF, BLNK, IQCF2, CNP, MT-ATP8, EAPP, PAFAH1B2, ABITRAM, C15orf40, SH3GLB2, FH, PNMA1, CD63, UQCR10, EP400, CLCC1, STRBP, GMFB, CAVIN1, FDPS, SLC43A3, GEMIN2, MTA3, RAB8B, PRUNE1, ERI1, ARFGEF1, ZC3H4, VCL, HBA1, HMGCL, IVNS1ABP, MIER3, CPD, IGF2BP3, TOR1B, PHGDH, MIDEAS, DCXR, H1-5, PLEKHA5, EZR, PPAT, ABCB8, FN3K, CAMLG, TBC1D24, PYURF, METTL2B, HMGN5, MAN1A2, NBEAL2, OXSM, SLC3A2, STAM, PHKG2, MYO6, ANTXR2, CAND2, SSX1, VPS41, SQSTM1, INPP1, GABARAPL2, ZC3H18, PDCD4, MYCBP2, RICTOR, CFH, CFAP36, FAM91A1, HIBCH, TTN, MGST2, TSPAN14, ATP2B4, INTS14, LSS, TST, PHF10, COMMD5, SHPRH, TMT1A, CNN2, NDUFS8, TMEM161A, HAUS5, ERF, GLG1, MBD4, GTF2H3, NMI, CDC42EP4, AMD1, COQ8A, PIGA, TMEM63B, GTF2E1, TMEM259, SDCBP, IDI1, ADAM10, MPDU1, DHRS3, IBA57, EPB41L3, CPB1, OAT, TGS1, RBM33, CTDP1, PGLS, PISD, GOSR2, SUMF1, NDUFS2, PRCP, NOL6, MALSU1, ZZEF1, CAST, MRPL57, GATD3, NQO2, RAB4A, ZNF318, POLE4, BBC3, MKNK1, NDUFAF2, RBMXL1, VAC14, HERC4, PHF23, CHEK1, NUP35, CHLSN, RPL29, ZNF24, ABCG2, CD81, MINDY3, RALGAPB, POLE, DYNC1LI2, NT5DC1, MIER1, SMIM1, ARIH2, RPS27L, RAB18, SP100, PTRH1, ARPC2, RDH14, FDFT1, SCG3, PER3, ZCCHC8, PNKP, NDUFA3, NDUFA6, SLC27A2, NDUFV2, PRC1, SPTBN1, CLK3, DEF6, SCNN1D, PPP1CB, KAT6A, EMG1, CMC1, METTL14, NSD3, AGL, SORD, SYP, MT-CO2, YBX3, S100A13, ATP1B1, DBI, HEATR3, AMDHD2, PIR, ZNHIT2, LYPLA1, PRXL2A, ACAD10, COX4I1, NDUFA7, INPP5B, TIMM21, LOXHD1, CELF1, EPCAM, SGMS1, RRP8, ZNF526, AKAP1, SCARB1, RCOR3, KIAA0513, SLMAP, TCF20, DR1, SELENBP1, COA7, TMEM14C, KLF3, URI1, YEATS4, COQ5, HERC1, UAP1, RRP7A, ARL2BP, R3HCC1, LRRC14, DHX57, SPSB1, COX17, PLA2G15, EPB41, SLC4A2, RUNX1, NPC2, ZFPM2, LNPEP, MRPL53, ARHGEF18, HIGD2A, KIDINS220, KATNAL2, APOBEC3F, MED25, PDLIM1, ATP5PO, UBE2H, PARP2, AIFM2, LACTB, NDUFV1, SURF1, BKGD, GINS4, HELZ, NECAP1, NFATC1, MRPL12, PLD3, LIG4, VARS1, PPOX, DCP2, NDUFB9, ARHGAP18, HSPA13, THUMPD1, GINS1, CLSPN, MARF1, ITM2A, LAMP1, MAN1A1, ATP2A3, NCOA4, CMBL, AP1M1, ATR, ZNF106, ZNF672, SLC31A1, UBE2V2, TMEM41B, ATF7IP, ANKFY1, C2CD2L, IRGQ, FUNDC2, ZNF830, APLP2, TAF1C, ACTG1, CYBC1, COQ6, MTF2, FCF1, DBN1, NDUFS4, SPIN4, CD320, PDSS1, CBFA2T3, ATP5PF, FECH, HAGH, COX7A2, SACK1A, KIAA0319L, FAM3A, BEND3, INTS10, PRRC2A, AHNAK, BTF3L4, LUZP1, NAP1L4, GGCT, TMEM68, ACTBL2, MARK2, MCU, TMEM242, DBR1, MAX, RDH10, MIB1, TTC38, RTN4IP1, LEO1, KSR1, UBAP1, NAB2, ASPM, IFI35, CDS2, RNF187, PTDSS2, PTGS1, COG1, MIEF1, NEFH, BLVRA, ADISSP, ARHGEF12, LARP1B, DIP2B, CDC42, NT5C2, ATP5ME, TMSB4X, ELP5, PRDX5, LZTR1, TJP2, OGFR, ANXA4, NFRKB, GEMIN7, MRPS18B, CNIH4, FUNDC1, APOE, HSD17B7, MPP1, ATIC, TGFBR1, MMADHC, CELF2, PRRC2B, GCFC2, TES, MAGEC1, UXT, SURF6, LYPLA2, CENPC, VAMP3, LGALS3, SCML2, VAMP7, MPLKIP, HLTF, MAP7, POP7, SZRD1, ZNF428, ARHGAP4, LEPR, EPHB4, GFER, CARS1, RAMAC, PPT2, TCF12, ZNF22, KIFBP, JARID2, PPP1R14A, TNFRSF8, SCO2, PIP4P1, E2F6, UNC13D, GATA1, LRIF1, DCTN6, CA1, IGF2BP2, ESCO2, ZSWIM8, DNAJC5, TMEM237, ERI3, PPHLN1, TAF9B, LANCL1, PLCD1, CRYAB, PHRF1, PEX6, GIPC1, TCEAL1, PARD3, GATD1, KAT2A, PTS, DPM3, MAPRE2, LYN, VPS26C, NES, DECR2, BCS1L, HEXA, AZI2, RNF149, DRAP1, IFI30, HBG1, ASF1A, DIAPH1, ACSL1, MFGE8, PDHX, GP1BB, PPP1R14B, FBXO30, HPF1, NDUFB6, TEFM, C12orf43, ATXN3, TBPL1, RABGAP1L, OSTC, SMPD2, COLGALT2, PSME2, RABGAP1, DMD, MUC1, CERS2, NUBP2, NDUFA2, SOCS2, MRPL40, PCGF5, H1-4, PFKFB4, HMGCS1, ZNF385A, ALDH1A1, WDR5, P4HA2, HARS2, MIIP, NDUFB3, TTC21B, SERPINH1, CTSL, PNPLA2, MCAM, IDH2, PEX1, RNASEH1, TLR9, C19orf47, NRM, AP2A2, HECTD3, AKAP19, CCDC8, SLC30A5, AMPD2, NAV1, TPP1, CCDC127, ITCH, ERMAP, WASHC3, ELOVL5, CORO2A, CWC27, DDAH2, INF2, ABCA3, ACY1, UXS1, ECSIT, DHRS11, COMTD1, XYLB, SPN, LIN28B, RCSD1, MACO1, MIF4GD, NDFIP1, AMPD3, TIMM50, CTSD, PRKCA, CHCHD10, PSMF1, SPATS2L, PHKA1, RENBP, ECM1, VMA22, CTSA, MANF, KRTCAP2, RPF1, SAMHD1, COL14A1, TIMMDC1, TMEM165, ANO10, SEC11C, TMEM205, ZNF687, PQBP1, SPC25, GRN, ABHD12, RUBCN, MED10, ERCC2, ATAD2B, RHOT2, PXN, CTH, FBXO45, REEP3, CPEB4, MFAP3, PHF14, UBQLN2, DOLPP1, SLC30A7, GLB1, TOMM40, GNB4, CDC34, GOLGA7, MCCC1, BTAF1, TIMP1, CSRP1, UBE2I, ATP2B1, GLUD2, MRPL52, IGF2R, SNX8, SPPL2B, SPINDOC, SNX30, ECI1, TMED3, LIMA1, STX6, GNS, GALK1, GGPS1, NSUN6, PTGFRN, SLC37A4, SLC12A2, CHEK2, TESC, ETFA, LDLRAP1, FARS2, MRPL10, MPV17L2, SMIM20, MRPS30, SERPINB1, CD47, EPM2AIP1, PPM1H, PBXIP1, TLCD4, SLC2A1, NFE2, NDUFB11, THOC5, UAP1L1, NDUFA13, C1orf122, WARS1, VAT1, QSOX2, HK1, ACOT9, NIT2, DPH1, QTRT1, F11R, FOXO3, ABRACL, TEPSIN, WDR33, TSEN34, PRKAR1B, DNAJC6, THTPA, METTL1, VPS72, PKN2, YWHAG, PSME1, JUP, PANX1, COA3, MAP4K4, GNAI2, KLF1, ANKZF1, CALCOCO2, TMEM177, H1-3, ATP11C, C1orf50, PSPH, ETFB, LMF2, REPIN1, LANCL2, WIPI2, TNFAIP2, PCNP, OSBPL3, KLHDC3, UBAC2, ZNF574, LYPLAL1, EIF2B2, NDE1, CTNNBIP1, DCAF16, DNASE2, HEXB, TRIM58, PRKD2, MRPL50, MGST3, STARD3, MSH3, RSBN1, MPZL1, SYVN1, QSER1, RPUSD3, CLCN7, TMEM106B, PLBD2, CTSZ, DPP7, TAL1, PICK1, TROAP, COX5B, STUB1, C1orf52, HMGN4, MTFP1, POLR2M, EAF1, SLC33A1, NDRG1, POLR1G, PKMYT1, USP8, RANBP10, DNTTIP1, MCUR1, LRRC58, BCL2L2, PRMT5, TOP3B, NDUFA11, AK1, SAGE1, FIS1, MINDY4, RPUSD2, SKP2, RBPJ, EIF4EBP2, XPC, PUS7L, AGK, CENPE, GSPT2, ANAPC15, NPC1, NSUN4, DPYSL2, BORCS6, SLC25A37, FAHD1, IPO8, BST2, PMPCA, RNASET2, KLHDC4, CLIC2, PROSER2, TIMM22, MID1IP1, SLC5A3, MPI, CBX3, BLVRB, PNISR, LPCAT1, SQLE, ERCC1, ARFGEF2, UBE3B, HDDC3, UFD1, NAT10, NDUFS3, MTSS2, CROCC, NOSTRIN, API5, NAGA, ECD, ROMO1, GCLM, PAGE5, CS, CRYZ, LYSMD3, BOP1, CREG1, RNF220, PTPN2, HBD, ANK3, CNPY4, FLYWCH2, MAST3, MACROD1, MAGEB2, LRRC40, ACO2, NUDT19, GDPD1, SIRT5, ALDH6A1
Column: pnas.1908998116.sd02.xls-list-Gene_name

Genes (273): CCDC169-SOHLH2, ADAM32, INPP5J, AMY1A, SCNN1D, AKNA, SIGLEC10, GCA, MFSD8, CXCR6, ATP2A3, RAPGEF3, ZNF385C, TRIM63, MFAP4, SGK3, AMT, CT47A8, SH3TC1, GPX8, CTAGE15, FGF22, SDR42E1, CYFIP2, DNAH1, PPAN-P2RY11, WFS1, CILP, IFTAP, SLC7A5, APOL6, FAM53A, HUS1, UBE2L6, CT47A2, TBX15, VEGFA, CYP21A2, SPRR2D, PKDREJ, CLIP2, PMEL, DRC12, CT47A4, KCNH5, CLCA1, PLCB1, CCDC40, DLX2, ZFHX2, CERS4, BBC3, KDM4A, SEMA4F, ZNF862, CHAC1, TLCD2, PDK4, TRIB3, SCN3B, PEX11G, LMNTD2, DLX4, TTLL1, GDF15, STOX1, NNMT, IL20RB, MLXIPL, DUSP10, PRAF2, PDE11A, AGBL3, ASS1, INPP1, JMJD7-PLA2G4B, GNAO1, PCDH1, AMY1B, CT47A10, NUPR1, BCAS3, FBXO32, LRRC24, RGS3, ARHGAP9, INSR, FEV, FCGR1A, HOXD8, VMAC, ZSCAN18, TSC22D3, CORO7-PAM16, CIMAP1D, TRIM6-TRIM34, CGB2, CYP2U1, CPZ, SMIM14, GLI1, SLC6A9, BEND7, GJD3, FOXO6, CEBPB, TES, ORAI3, SLC12A5, TREML2, MBNL2, RASL11A, SHLD3, TBC1D16, HERPUD1, IDH1, SH3BP2, SLC7A11, MCC, ATF5, COXFA4L2, TVP23C, PRDM10, ABHD14A-ACY1, PITPNM3, DHRS2, PPM1M, CT47A3, PCK2, EPB41L4B, DDIT3, ZNF594, IDNK, UNC5B, CREB5, PPP1R3G, CA9, MUSTN1, ATF3, KLHL29, ARHGEF3, CNTN5, RFPL1, ERN1, KLHDC7B, CFAP210, WDR31, TSLP, RAB40A, TNFSF13B, IDUA, TSSK2, ANKRD24, TTC36, BEST1, LETM2, CT47A9, PALMD, EVI5L, CAPS, TF, TMPRSS11F, EMID1, ADAMTS13, CT47A11, TUBA8, ANKHD1-EIF4EBP3, ACTL8, CAB39L, WIPI1, GFPT1, SLC38A1, TNFRSF6B, TBPL2, GALNT4, CRYL1, PRDM11, STC2, ZSWIM9, TAMALIN, CT47A5, SLC1A4, GTF2IRD2B, PABPC1L, ARSG, ACSM1, G0S2, ABTB1, ALPK1, PHGDH, CD93, ZNF165, FERMT2, ZNF417, GDAP1L1, FBN3, ADM2, CXCL3, ACP5, DENND2A, LRRC2, INHBE, CSTA, KCNE3, RTN4RL2, NPIPA3, CIDEB, SLFN14, UBALD2, FUT1, ALDOC, CT47A1, TDO2, LCOR, PLIN5, WARS1, ACE, DYNC1I1, CT47A12, IQCN, CLDN9, DDN, SCN4A, TNFSF4, KDF1, BEX2, SACS, CTH, SEL1L, GASK1A, TRIM34, ULBP1, SLC22A15, PSPH, HOXC12, SMOX, C5AR1, APLNR, OR52D1, NAALAD2, SYNE3, ZP3, IL2RB, IL11, COLGALT2, IL21R, GABRG1, AGA, PIP5KL1, DDIT4, PSAT1, S100P, ZHX1-C8orf76, KLHL32, ZNF362, CYSRT1, ALDH1L2, JDP2, BCL6, SESN2, RELCH, ASNS, GLIPR1, NIBAN1, CACNA1F, GNG7, HRK, MYOM3, PPFIA4, GTPBP2, APLF, H6PD, DAB2IP
Column: pnas.1908998116.sd01.xlsm-Sheet1-id

Genes (291): DDN, DENND2A, BBC3, DDIT3, AMY1A, PSPH, CTAGE15, KLHL29, MEF2B, TDO2, IL21R, GNG7, ULBP1, KDM4A, SLC38A1, INSR, CT47A1, NNMT, GDAP1L1, FAM53A, TAMALIN, PSAT1, BCAS3, ALDH1L2, CLCA1, FOXO6, SCN3B, CYP21A2, PIP5KL1, PCK2, SLC7A11, SLC22A15, ACSM1, TBX15, HUS1, GPX8, TRIM63, FGF22, ZFP41, JMJD7-PLA2G4B, BEX2, AMY1B, ERN1, TF, ADAM32, CYP2U1, APLF, SYNE3, TLCD2, TES, GTPBP2, ZNF362, TIMM10B, DLX2, MBNL2, ACP5, PEX11G, EPB41L4B, PRAF2, ADM2, LETM2, WDR31, LRRC2, ADAMTS13, KCNE3, ALPK1, ATF5, SH3BP2, SLC7A5, CFAP210, IFTAP, CXCR6, CT47A8, MCC, DRC12, S100P, RFPL1, FERMT2, CILP, BEND7, GNAO1, CT47A12, SLC12A5, CT47A4, CT45A6, CGB2, FBN3, PABPC1L, TRIM6-TRIM34, GPHRB, ALG9, ZNF862, TSC22D3, ARHGAP9, NAALAD2, SEL1L, COXFA4L2, C5AR1, CYSRT1, DHRS2, PPP1R3G, UNC5B, CA9, IDNK, NIBAN1, TNFSF4, SDR42E1, MFSD8, NDUFA7, ZP3, ANKRD24, GDF15, FBXO32, TRIM34, C2orf81, ASS1, SEMA4F, IDH1, TBC1D3, INPP5J, PCDH1, UBE2L6, CD93, LCOR, WARS1, KDF1, APLNR, NPIPA3, JDP2, TMPRSS11F, STOX1, ATF3, WFS1, SMIM14, RAB40A, MUSTN1, TAP2, ZNF668, OR52D1, AGA, NUPR1, CIMAP1D, RTN4RL2, GALNT4, DYNC1I1, ZNF385C, CT47A10, GLI1, CYFIP2, TVP23C, SLFN14, CAPS, RASL11A, CCDC40, PIK3R2, ZNF594, KLHL32, PDE11A, TTC36, CREB5, CCDC169-SOHLH2, RGS3, GTF2IRD2B, ZFHX2, PITPNM3, EMID1, SIGLEC10, WIPI1, TREML2, PPM1M, ANKHD1-EIF4EBP3, DAB2IP, PPFIA4, PRDM10, CERS4, CNTN5, FEV, ATP2A3, DNAH1, CSTA, H6PD, CLDN9, ARSG, GABRG1, CACNA1F, PKDREJ, IL20RB, KLHDC7B, SPRR2D, HOXC12, PHGDH, CT47A5, CHAC1, ARHGEF3, COLGALT2, TSSK2, UBALD2, ASNS, TNFRSF6B, PRDM11, KCNH5, CPZ, CTH, SGK3, TRIB3, HRK, AKNA, TUBB3, SESN2, MLXIPL, IDUA, IQCN, LRRC24, VEGFA, CXCL3, ZNF417, DLX4, SCNN1D, RIMBP3B, DDIT4, CRYL1, SACS, GCA, SMOX, EVI5L, TBPL2, MFAP4, PMEL, ABHD14A-ACY1, CIDEB, BCL6, SCN4A, ZNF165, CT47A2, CT47A3, FCGR1A, PLIN5, BEST1, HERPUD1, DUSP10, TNFSF13B, SLC6A9, CTAGE8, SH3TC1, GASK1A, CT45A2, GLIPR1, SHLD3, IL11, TSLP, LMNTD2, PALMD, G0S2, APOL6, STC2, PDK4, CORO7-PAM16, TXNIP, GJD3, RELCH, INHBE, ZSCAN18, ABTB1, PLCB1, SLC1A4, TBC1D16, ZSWIM9, TUBA8, AMT, CEBPB, AGBL3, PPAN-P2RY11, ALDOC, CT47A11, CLIP2, TTLL1, VMAC, POLR2J2, ORAI3, CT47A9, NBPF15, CAB39L, FUT1, INPP1, ACE, MYOM3, GFPT1, IL2RB, ACTL8, HOXD8, RAPGEF3
Column: pnas.1908998116.sd01.xlsm-Sheet1-Gene_Name

Paper: PMC6765257
